Paper: PMC3322587
Source: Rummagene, which extracts columns of genes from supplementary tables. Genes are given as human symbols even where the study used another organism, and not in the table's order.

Column: gutjnl-2011-301839.nxml--Genes_in_peak
Caption: altered focal events (GISTIC q-value <0.001) are highlighted at the sides and summarised in **table 1**  Focal regions of CNA regions in gastric cancerFGFR2[MYC]CCNE1KRAS, CASC1, LYRM5GATA6[CDH12]CDK6, PEX1, GATAD1, DKFZP564O0523, FAM133BBLK, GATA4, C8orf13EGFRERBB2KLF5CCND1, FGF4, FGF19, ORAOV1CAV1, METFHITCSMD1CDKN2A, CDKN2BGMDSWWOXPARK2RB1PDE4DPTPRD
Genes (14): KLF5, GATA6, ERBB2, PDE4D, CCNE1, RB1, WWOX, EGFR, FGFR2, GMDS, FHIT, PTPRD, PRKN, CSMD1
